Source: Rummagene, which extracts columns of genes from supplementary tables. Genes are given as human symbols even where the study used another organism, and not in the table's order.

Genes (1181): AAAS, AAMDC, AAR2, AARS1, AASDHPPT, AATF, ABCC4, ABCF3, ABT1, ACAA2, ACADVL, ACAT1, ACLY, ACO2, ACSL3, ACTN4, ACTR3, ADARB1, ADNP, ADSL, AFF3, AFF4, AGL, AGO2, AGPS, AHCY, AHNAK, AHNAK2, AIMP2, AK2, AKAP13, AKAP7, ALDH18A1, ALDH2, ALDH6A1, ALDH9A1, ALDOA, ALDOC, ALKBH3, ANG, ANGEL2, ANKHD1-EIF4EBP3, ANKZF1, ANP32B, ANP32E, ANXA1, ANXA2, ANXA3, ANXA4, ANXA5, ANXA6, ANXA7, AP1B1, AP3B1, AP3D1, APEH, API5, APOBEC3A, APOBEC3B, APOBEC3C, APOBEC3D, APOBEC3G, APTX, ARB2A, ARCN1, ARF1, ARF4, ARFGAP3, ARGLU1, ARHGAP11A, ARHGDIA, ARHGEF2, ARID4B, ARK2N, ARL1, ARL11, ARL3, ARL4A, ARL4C, ARL5A, ARL5B, ARPP19, ASH1L, ASNS, ASPH, ASPM, ATF7IP, ATIC, ATM, ATP13A3, ATP1A1, ATP2A2, ATP5F1A, ATP5F1B, ATXN1, BAG3, BAZ1A, BAZ2B, BCAP31, BCCIP, BCL6, BLM, BLMH, BMS1, BOD1L1, BOLA2, BOP1, BRAT1, BRD3, BRD4, BTF3, BTN3A3, BUB3, BUD23, BYSL, BZW2, C1D, C1QBP, CACYBP, CADM1, CALM3, CALR, CALU, CANX, CAPN2, CAPRIN1, CAPZA1, CARM1, CARS1, CARS2, CCDC43, CCDC47, CCDC86, CCDC9B, CCT2, CCT3, CCT4, CCT5, CCT6A, CCT7, CCT8, CD2BP2, CDC40, CDC5L, CDC6, CDK13, CDK4, CDK5RAP2, CDKN2A, CDV3, CELF4, CENPE, CENPF, CEP128, CEP170, CEP55, CEPT1, CGAS, CHCHD3, CHD1, CHD1L, CHD2, CHD3, CHD4, CHD7, CHORDC1, CIRBP, CISD1, CKAP2, CKAP4, CLIC1, CLINT1, CLK4, CLP1, CLTC, CLUH, CNN3, CNOT4, CNP, COASY, COPA, COPB1, COPB2, COPG1, COPS2, COPS3, COPS4, COQ3, COQ5, CORO1B, CORO7, CPEB4, CPSF1, CPSF3, CPSF6, CREBBP, CRNKL1, CRYZ, CSDE1, CSE1L, CSNK1A1, CSRP1, CSTF1, CSTF2, CTNND1, CTPS1, CTU2, CUL1, CYB5A, DALRD3, DAP, DAPK3, DARS1, DAXX, DAZAP1, DAZL, DCAF13, DCPS, DDB1, DDX1, DDX19B, DDX21, DDX24, DDX28, DDX39A, DDX3X, DDX41, DDX49, DDX5, DDX52, DDX56, DDX60, DDX60L, DEK, DGCR8, DIP2B, DLAT, DLD, DLG1, DNAAF2, DNAJB12, DNAJC1, DNAJC27, DNAJC7, DNAJC9, DNASE1, DNASE1L3, DNMT3B, DPP3, DPYD, DPYSL2, DQX1, DRC9, DRG2, DSP, DUS3L, DUT, DYNLL1, DZIP3, EARS2, EBNA1BP2, ECHS1, ECPAS, EDF1, EED, EEF1A1, EEF1AKMT2, EEF2, EEF2K, EEFSEC, EFL1, EGLN2, EHD1, EHD3, EHD4, EIF1, EIF1AX, EIF1B, EIF2A, EIF2AK1, EIF2AK3, EIF2B1, EIF2B2, EIF2B3, EIF2D, EIF2S1, EIF2S2, EIF3A, EIF3C, EIF3CL, EIF3E, EIF3G, EIF3I, EIF3J, EIF3K, EIF3L, EIF3M, EIF4A1, EIF4A3, EIF4B, EIF4E, EIF4E3, EIF4EBP2, EIF4EBP3, EIF4G1, EIF4G3, EIF4H, EIF5, EIF5A, EIF5B, ELAC1, ELAC2, ELOA, EML4, ENAH, ENDOD1, ENO1, EPRS1, ERAL1, ERCC2, ERH, ERN1, ERP44, ESPL1, ETF1, ETFA, EWSR1, EXD1, EXOSC1, EXOSC10, EXOSC4, EXOSC9, EZH2, FABP5, FAM120B, FANCD2, FANCI, FARS2, FARSA, FARSB, FASTK, FASTKD1, FASTKD2, FBH1, FBXO22, FCHO1, FDPS, FDXACB1, FEN1, FH, FIP1L1, FLNA, FNBP1L, FNDC3A, FNDC3B, FRG1, FRMPD3, FRYL, FTH1, FTSJ1, FXR1, FYCO1, G3BP1, G3BP2, G6PD, GADD45A, GADD45B, GALNT2, GANAB, GAPDH, GAR1, GART, GATB, GBF1, GCC2, GCN1, GEMIN6, GFI1, GFPT1, GIMAP2, GIMAP4, GLE1, GLOD4, GLRX3, GNL1, GNL2, GNL3, GOLGA3, GOLGB1, GOT1, GOT2, GPANK1, GPHN, GPI, GPKOW, GPN1, GPS1, GRB2, GRWD1, GSPT1, GSPT2, GTF2B, GTF2F1, GTF3A, GTPBP4, GTSE1, GTSF1, H1-0, H2AZ2, HADH, HADHA, HADHB, HARS1, HAT1, HBS1L, HCLS1, HDAC2, HDGF, HDGFL3, HDLBP, HEATR3, HEATR5B, HEATR6, HELLS, HELQ, HELZ2, HEMK2, HENMT1, HERC1, HERC2, HEXIM2, HINT2, HIRIP3, HK1, HMGB2, HMGB3, HNRNPA1L3, HNRNPA3, HNRNPC, HNRNPDL, HNRNPF, HNRNPM, HNRNPR, HSD17B10, HSP90AB1, HSP90B1, HSPA1B, HSPA4, HSPA5, HSPA8, HSPA9, HSPB1, HSPD1, HTT, HUNK, HYOU1, IBTK, IDH2, IFI44L, IFIT1B, IFIT2, IFIT3, IFIT5, ILF2, IMMT, IMPDH1, INPP5A, INPP5D, INTS11, INTS12, INTS6L, INTS7, INTS9, IPO4, IPO5, IPO8, IQGAP1, IQGAP2, ISG15, ISG20, ISY1, JMJD1C, JMJD6, JUP, KARS1, KCNN4, KDM1B, KHDRBS2, KHNYN, KIAA1671, KIF11, KIF15, KIF1C, KIF20A, KIF23, KIF2C, KIF4A, KIFC1, KNTC1, KPNA1, KPNA2, KRAS, KRI1, L1CAM, LAMA5, LAP3, LARP1B, LARP4, LAS1L, LDHA, LDHB, LGALS1, LGALS3, LIMS1, LMAN1, LMAN2, LMNA, LMNB1, LMNB2, LMO7, LPP, LRP1, LRRC59, LRRFIP1, LSM1, LSM12, LSM5, LTV1, LUC7L2, MACF1, MACROH2A1, MAGED1, MAGED2, MANF, MAP3K20, MAP4K4, MAPK10, MAPKBP1, MAPRE1, MARCKS, MARCKSL1, MARS2, MAZ, MBD4, MBNL1, MBNL2, MBNL3, MCCC1, MCM2, MCM3, MCM4, MCM5, MCM6, MCM7, MCRS1, MCTS1, MDH1, MDH2, MDM2, MDM4, MED12, MED15, MED16, METAP2, METTL1, METTL2A, METTL4, MFAP1, MIA3, MKI67, MKRN2, MLEC, MOGS, MOV10, MPG, MRM2, MSH3, MSH6, MSL3, MTCH2, MTDH, MTHFD1, MTHFD1L, MTIF2, MTO1, MTRF1L, MVP, MYH11, MYLK, MYO1B, MYO1E, MYO6, N4BP1, NAA50, NABP2, NAP1L4, NARS1, NASP, NBPF10, NCAPD2, NCAPD3, NCAPG, NCAPG2, NCAPH, NDC1, NDUFS1, NDUFV3, NEK10, NELFB, NELFE, NEMF, NFXL1, NGDN, NHERF1, NIN, NKIRAS2, NME1, NMT1, NNT, NOA1, NOB1, NOC2L, NOC4L, NOL10, NOLC1, NOMO1, NOP10, NOP58, NPM1, NPM3, NR3C1, NRAS, NRBP1, NRDC, NSRP1, NSUN3, NSUN7, NUAK2, NUCLEOLIN, NUDT21, NUGGC, NUMA1, NUMB, NUP107, NUP160, NUP50, NUP88, NUSAP1, NXF1, OAS1, OAS2, OAT, OFD1, OGDH, OGT, OLA1, OTUD7B, P4HB, PA2G4, PABPC4, PACS1, PAICS, PAIP2B, PAK1IP1, PAN3, PAPSS1, PARK7, PARP1, PARP11, PARP14, PARP15, PARP16, PARP2, PARP3, PARP4, PARP8, PATL1, PATZ1, PBRM1, PCBP1, PCCA, PCMT1, PCNA, PDE12, PDHB, PDIA3, PDIA4, PDIA6, PDLIM1, PDS5A, PEBP1, PEG10, PELO, PES1, PGD, PGK1, PHAX, PHB1, PHGDH, PHLDB1, PI4KA, PIEZO1, PKM, PLAGL1, PLCG1, PLD6, PLEKHA5, PLIN3, PLOD1, PLOD3, PLPBP, PLRG1, PMPCA, PNN, POC1A, POF1B, POLR2D, POLR3B, POLR3D, POLR3F, POP4, POP7, PPA1, PPARGC1B, PPHLN1, PPIA, PPIB, PPIE, PPM1G, PPP1CA, PPP1CB, PPP1R8, PPP2R2A, PPP5C, PQBP1, PRC1, PRDM4, PRDX1, PRDX2, PRDX5, PRDX6, PREB, PRELP, PRMT1, PRMT5, PRPF3, PRPF31, PRPF38A, PRPF40B, PRPF6, PRRC2B, PSIP1, PSMA1, PSMA6, PSMC1, PSMC2, PSMC3, PSMC5, PSMC6, PSMD1, PSMD11, PSMD12, PSMD13, PSMD5, PSMD6, PSMD7, PSMD9, PSPC1, PTBP1, PTBP2, PTBP3, PTGES3, PTK2, PTPN12, PTPRG, PUF60, PUS3, PUS7, PUSL1, PXN, PYGB, PYGL, QRSL1, QTRT1, QTRT2, R3HCC1, R3HDM2, RAB10, RAB1A, RAB1B, RAB33B, RAB36, RAB39B, RAB5A, RAB6A, RABL2A, RABL2B, RABL3, RACGAP1, RAD54L, RADX, RAE1, RALY, RAN, RANBP1, RANBP10, RANBP3, RAP1GDS1, RARS1, RARS2, RBBP4, RBBP7, RBM11, RBM17, RBM19, RBM23, RBM3, RBM38, RBM4, RBM42, RBM45, RBM47, RBM5, RBM6, RBM7, RBMS1, RBMS2, RC3H1, RCC1, RCC1L, RCC2, RDX, RECQL4, REXO2, RFC1, RFC3, RFC4, RIGI, RIMKLB, RIOK2, RIOX2, RNASE4, RNASEH1, RNASEH2A, RNASEH2C, RNASEL, RNF113A, RNH1, RNPEP, RO60, RP9, RPA1, RPF1, RPL36AL, RPL4, RPLP0, RPN1, RPN2, RPP14, RPP25, RPRD1A, RPS19BP1, RPS27L, RPS6KA5, RPUSD2, RRAGB, RRBP1, RRM1, RRM2, RRP1, RRP12, RSF1, RSL24D1, RSRC2, RTCA, RTCB, RTF1, RTF2, RUVBL1, RUVBL2, RYBP, S100A4, S100A8, S100A9, SACK1F, SACM1L, SACS, SAE1, SAFB2, SAMD4A, SAMD4B, SAR1A, SAR1B, SARS2, SBNO1, SBNO2, SCAF11, SCAF4, SCAMP3, SCYL1, SCYL2, SDE2, SDHA, SEC22B, SEC23B, SEC23IP, SEC24C, SEC31A, SEC61A1, SEC61B, SEC63, SERBP1, SERPINB6, SETD2, SETD3, SETX, SF1, SF3A3, SF3B2, SF3B4, SF3B5, SF3B6, SHMT2, SIDT2, SIN3A, SKIC8, SLBP, SLC12A2, SLC16A1, SLC25A11, SLC25A5, SLC25A6, SLC3A2, SLC4A1AP, SLX9, SMAD3, SMAD9, SMAP1, SMARCC2, SMC2, SMC4, SMG1, SMG8, SNAI3, SND1, SNRNP40, SNRPA, SNRPA1, SNRPB2, SNRPC, SNRPD2, SNU13, SPAG5, SPART, SPATS2, SPCS2, SPPL2B, SQSTM1, SRA1, SRBD1, SRP19, SRP54, SRP68, SRP72, SRPK1, SRPRA, SRPRB, SRSF1, SRSF3, SRSF4, SRSF5, SRSF6, SRSF7, SSR1, STARD9, STAU2, STIM1, STIP1, STMN1, STOML2, STRAP, STRBP, STT3A, SUB1, SUMO1, SUPT5H, SUPV3L1, SWT1, SYNCRIP, TAF15, TAF9, TAGLN, TAGLN2, TALDO1, TARBP2, TARS1, TASOR, TBC1D4, TBL2, TBL3, TCAF1, TCEA1, TCF20, TCF25, TCOF1, TCP1, TECR, TELO2, TENT5A, TENT5C, TES, TESC, TFAM, TFB2M, TFRC, THG1L, THOC5, THUMPD3, TKT, TLE3, TLR8, TM9SF3, TMCO1, TMED10, TMEM131L, TMEM214, TMEM230, TMPO, TMT1A, TNRC6A, TNRC6B, TNRC6C, TNS1, TOB2, TOM1, TOMM34, TOP1, TOP2A, TP53RK, TPD52, TPI1, TPP2, TPX2, TRA2B, TRIM26, TRIP4, TRIP6, TRMT13, TRMT2B, TRMT6, TRMT9B, TRNT1, TRUB2, TSEN15, TSEN54, TSFM, TSLIG3A, TSN, TSPYL1, TST, TTF1, TTK, TTN, TUBA1B, TUBA1C, TUBB, TUBB4B, TUBB6, TUFM, TWF2, TXLNA, TXN, TXNDC5, TXNRD1, UBA1, UBAP2, UBC, UBQLN1, UBR5, UBXN8, UCHL5, UFL1, UGDH, UHRF1, UNC45A, UPF3B, UQCRC1, URM1, USB1, USO1, USP14, USP24, USP32, USP5, UTP11, UTP25, UTP3, UTRN, VAPA, VARS1, VCP, VDAC1, VDAC2, VIM, WARS1, WASF2, WBP11, WDHD1, WDR1, WDR12, WDR18, WDR33, WDR4, WDR46, XPO1, XPO6, XPOT, XRCC5, XRCC6, XRN2, YARS1, YBX3, YTHDC2, YTHDF2, YWHAE, YWHAG, YWHAH, YWHAQ, ZBP1, ZBTB16, ZBTB32, ZBTB35, ZBTB44, ZC3H10, ZC3H12A, ZC3H12B, ZC3H12D, ZC3H15, ZC3HAV1L, ZCCHC2, ZCCHC7, ZEB2, ZFHX3, ZFP36, ZFP36L1, ZFP64, ZGPAT, ZMAT1, ZMAT3, ZMPSTE24, ZNF207, ZNF225, ZNF235, ZNF236, ZNF239, ZNF267, ZNF318, ZNF320, ZNF385A, ZNF385C, ZNF418, ZNF550, ZNF574, ZNF582, ZNF593, ZNF600, ZNF611, ZNF622, ZNF638, ZNF668, ZNF701, ZNF706, ZNF772, ZNF804A, ZNF808, ZNF816, ZNF829, ZNF836, ZNF860, ZRANB2, ZW10
Column: Table_3.xlsx-Plasmablast_vs_Naive_RNA-Gene_name
Caption: naive B cells, memory B cells and plasmablasts ( Supplementary Figures 3A, B and **Supplementary Table 3**)  Click here for additional data file

Genes (888): AAAS, AAR2, AARS1, AASDHPPT, ABCC4, ABT1, ACAA2, ACADVL, ACAT1, ACO2, ACTN4, ADAT2, ADNP, ADSL, AFDN, AFF3, AGPS, AHCY, AHNAK2, AICDA, AIMP2, AK2, AKAP13, ALDH18A1, ALDH2, ALDH6A1, ALKBH3, ALKBH5, ANGEL2, ANK3, ANKZF1, ANP32E, ANXA2, ANXA4, ANXA5, AP3D1, API5, APOBEC3B, APOBEC3C, APOBEC3D, APOBEC3F, APOBEC3G, ARB2A, ARCN1, ARF1, ARF4, ARFGAP3, ARGLU1, ARHGAP11A, ARHGEF2, ARID4B, ARL1, ARL11, ARL4A, ARL4C, ARL4D, ARL5B, ASNS, ATF7IP, ATM, ATP13A1, ATP5F1A, ATP5F1B, ATRX, ATXN1, ATXN10, BCCIP, BCL6, BLM, BLMH, BOD1L1, BOLA2, BRCA1, BRD3, BRD4, BUB3, BUD23, BYSL, BZW2, C18orf21, C1QBP, C1orf122, CADM1, CALM3, CALR, CALU, CAND1, CANX, CAPG, CAPN2, CAPRIN1, CARS1, CARS2, CCAR1, CCDC43, CCDC47, CCDC9B, CCT2, CCT3, CCT4, CCT5, CCT7, CCT8, CD2BP2, CDC40, CDC5L, CDC6, CDK13, CDK4, CDK5RAP2, CDV3, CENPF, CEP128, CEPT1, CHD1, CHD1L, CHD2, CHD3, CHD7, CIRBP, CKAP2, CKAP4, CLASRP, CLINT1, CLK4, CLP1, CLTC, CNN3, CNOT4, CNP, COASY, COPA, COPB1, COPB2, COPG1, COPS2, COPS3, COPS4, COQ3, COQ5, CORO1B, CORO7, CPEB4, CPSF1, CPSF3, CPSF6, CRNKL1, CSDE1, CSE1L, CSRP1, CSTF1, CSTF2, CTNND1, CUL1, CYB5R3, DAP, DAPK2, DAPK3, DARS2, DAXX, DCAF13, DCPS, DDB1, DDX1, DDX19B, DDX24, DDX28, DDX3X, DDX47, DDX49, DDX54, DDX60, DDX60L, DEK, DHX32, DIDO1, DIP2B, DLAT, DLD, DLG1, DNAAF2, DNAJC1, DNAJC7, DNMT3B, DPP3, DPYSL2, DQX1, DST, DUS2, EARS2, EBNA1BP2, ECHS1, EDF1, EGLN2, EHD4, EIF1, EIF1B, EIF2A, EIF2AK4, EIF2B3, EIF2S1, EIF2S2, EIF3A, EIF3C, EIF3I, EIF3J, EIF3M, EIF4A1, EIF4A3, EIF4E, EIF4EBP3, EIF4G1, EIF4H, EIF5A, ELAC2, EML4, ENDOD1, ENO1, ENOX2, EP400, EPRS1, ERAL1, ERCC2, ERCC6L, ERH, ERN1, ERP44, ESPL1, ETF1, ETFA, EWSR1, EXD2, EXO1, EXOSC4, EXOSC6, EZH2, EZR, FABP5, FANCD2, FANCI, FARSA, FARSB, FASTK, FASTKD1, FASTKD2, FBH1, FBXO22, FCHO1, FDPS, FDXACB1, FEN1, FH, FLNB, FN1, FNBP1L, FNDC3A, FNDC3B, FRMD4A, FSCN1, FTSJ1, G3BP1, G6PD, GALNT2, GANAB, GAPDH, GATB, GATM, GBF1, GCC2, GCN1, GFI1, GFPT1, GIMAP4, GLE1, GLOD4, GLRX3, GNL1, GNL2, GNL3, GOLGA2, GOLGA3, GOLGB1, GOT1, GOT2, GPANK1, GPI, GPKOW, GPN1, GPS1, GRB2, GRWD1, GSPT1, GSPT2, GSTCD, GTF2B, GTSE1, H2AZ2, HADH, HADHA, HAGHL, HARS1, HAT1, HBP1, HBS1L, HDAC2, HDLBP, HEATR3, HEATR5B, HEATR6, HELLS, HELZ2, HEMK2, HENMT1, HERC1, HERC2, HINT2, HK1, HMGB2, HMGB3, HNRNPA1L2, HNRNPA1L3, HNRNPA3, HNRNPDL, HNRNPF, HNRNPLL, HNRNPM, HNRNPR, HSD17B10, HSP90B1, HSPA4, HSPA5, HSPA6, HSPA8, HSPA9, HSPB1, HSPD1, HTATSF1, HTT, HYOU1, IARS1, IBTK, IDH2, IFI44L, IFIT1B, IFIT2, IFIT3, IFIT5, ILF2, IMMT, INPP5A, INPP5B, INPP5D, INTS12, INTS5, IPO4, IPO5, IQGAP1, IQGAP2, ISG15, ISG20, JMJD1C, JMJD6, JUP, KARS1, KCNN4, KDM1B, KHDC1, KHDRBS2, KIF11, KIF13B, KIF20A, KIF23, KIF2C, KIF4A, KIFC1, KNTC1, KPNA1, KPNA2, KRI1, L1CAM, LAMA5, LAP3, LARP1B, LARP4, LAS1L, LBR, LCP1, LDHA, LDHB, LGALS1, LGALS3, LIMS1, LMAN1, LMAN2, LMNB1, LMNB2, LMO7, LPP, LRBA, LRRC59, LRRFIP1, LSM14B, LSM5, MACROH2A1, MAGED1, MANF, MAP3K20, MAP4K4, MAPK10, MAPKBP1, MAPRE1, MARCKS, MARCKSL1, MAZ, MBD4, MBNL1, MBNL2, MBNL3, MCM2, MCM3, MCM4, MCM6, MCM7, MDH1, MDH2, MDM2, MED15, METAP2, METTL1, METTL4, MKI67, MKRN2, MLEC, MOGS, MOV10, MPG, MSH3, MSH6, MSL3, MTCH2, MTDH, MTHFD1L, MTIF2, MTRF1L, MYEF2, MYH11, MYLK, MYO1B, MYO1E, NAP1L1, NAP1L4, NASP, NBPF10, NCAPD2, NCAPG, NCAPG2, NCAPH, NDC1, NDUFS1, NDUFV3, NEK10, NEMF, NFXL1, NHERF1, NIN, NIP7, NKIRAS2, NKTR, NLN, NME1, NNT, NOA1, NOC2L, NOL10, NOMO1, NOP10, NPM3, NR3C1, NRAS, NRBP1, NRDC, NSRP1, NUCLEOLIN, NUDT16, NUDT21, NUGGC, NUMA1, NUMB, NUP107, NUP160, NUP50, NUP88, NUSAP1, OAS1, OAS2, OAT, OFD1, OGT, OLA1, P3H1, P4HB, PA2G4, PABPC4, PACS1, PAICS, PAIP1, PAIP2B, PAK1IP1, PAN3, PAPOLA, PAPSS1, PARK7, PARP1, PARP11, PARP14, PARP15, PARP16, PARP2, PARP8, PATZ1, PBRM1, PCBP4, PCNA, PDCD6IP, PDHB, PDIA3, PDIA4, PDIA6, PDLIM7, PEBP1, PEG10, PELO, PES1, PGK1, PHAX, PHGDH, PHLDB1, PI4KA, PIEZO1, PLOD1, PLOD3, PLPBP, PLRG1, PNN, PNPT1, PNRC2, POC1A, POLR2D, POLR3B, POLR3D, POLR3H, POP7, PPA1, PPIA, PPIB, PPIF, PPM1G, PPP1R12A, PPP1R13L, PPP1R18, PPP1R8, PPP2R1B, PPP5C, PRDM4, PRDX1, PRDX2, PRDX5, PRDX6, PREB, PRMT1, PRMT2, PRMT5, PRPF3, PRPF38A, PRPF4, PRPF40B, PRRC2B, PSIP1, PSMA1, PSMA6, PSMC1, PSMC2, PSMC3, PSMC6, PSMD1, PSMD11, PSMD12, PSMD13, PSMD2, PSMD6, PSMD7, PTBP1, PTBP2, PTBP3, PTGES3, PTK2, PTPN12, PTPRG, PURA, PUS1, PXN, PYGB, QRSL1, QTRT2, R3HCC1, R3HDM2, R3HDM4, RAB1A, RAB30, RAB33B, RAB5A, RAB6A, RABL2A, RACGAP1, RAE1, RALY, RARS1, RARS2, RBBP4, RBM11, RBM17, RBM3, RBM45, RBM47, RBM6, RBMS2, RCC1, RCC1L, RCC2, RECQL4, REXO2, RFC1, RFC3, RFC4, RIGI, RIMKLB, RIOK2, RNASE6, RNASEH2C, RNASET2, RNPEP, RPF1, RPL26L1, RPL36AL, RPLP0, RPN1, RPN2, RPS19BP1, RPS27L, RPS6KA4, RPS6KA5, RPUSD1, RPUSD2, RPUSD4, RRBP1, RRM1, RRM2, RRP1, RSF1, RTCA, RUVBL2, RYBP, SAE1, SAMD4A, SAMD4B, SAR1B, SBNO1, SBNO2, SCAF4, SCYL1, SCYL2, SDE2, SDHA, SEC22B, SEC23B, SEC23IP, SEC24C, SEC31A, SEC61A1, SEC61B, SEC62, SEC63, SERBP1, SERPINB6, SETD1B, SETD2, SETD3, SF1, SF3A3, SF3B5, SF3B6, SHMT2, SIDT2, SIN3A, SKIC8, SLC16A1, SLC25A5, SLC3A2, SMAD3, SMAD5, SMAD9, SMAP1, SMARCC2, SMC2, SMC4, SMG1, SMG8, SNAI3, SND1, SNRPA1, SNRPB2, SNRPC, SNRPD1, SNRPG, SPAG5, SPART, SPATS2, SPCS2, SPECC1L, SPTAN1, SPTBN2, SRA1, SRBD1, SRP19, SRP54, SRP68, SRP72, SRPK1, SRPRA, SRPRB, SRRM1, SRSF1, SRSF5, SRSF7, SSR1, STARD9, STAU2, STMN1, STOML2, STRAP, STRBP, STT3A, SUB1, SYNCRIP, TAF15, TAF9, TAGLN, TARBP1, TARS1, TASOR, TBC1D4, TBL2, TCF25, TCOF1, TCP1, TECR, TELO2, TENT5A, TENT5C, TEP1, TFAM, TFB2M, THG1L, THOC2, THOC3, THUMPD3, TIPARP, TLE3, TLN2, TM9SF3, TMCO1, TMED10, TMEM106B, TMEM131L, TMEM214, TMPO, TMT1A, TNRC6B, TNRC6C, TNS1, TOB2, TOM1, TOP1, TPD52, TPP2, TPX2, TRA2B, TRIM33, TRIP4, TRMT1, TRMT13, TRMT1L, TRMT2B, TRUB2, TSFM, TSLIG3A, TSPYL1, TST, TTN, TUBA1B, TUBB4B, TUBB6, TUBGCP3, TUFM, TXLNA, TXN, TXNDC5, TXNRD1, UBA1, UBAP2, UBQLN1, UBR5, UCHL5, UFL1, UGDH, UHMK1, UHRF1, UPF3B, UQCRC1, USB1, USO1, USP14, USP24, USP32, UTP11, UTP25, UTP3, VAMP7, VAPA, VARS1, VCL, VCP, VDAC1, VIM, WARS1, WASF2, WBP11, WDHD1, WDR18, WDR33, WDR75, XPO1, XPO5, XPO6, XPOT, XRCC5, XRCC6, YARS1, YTHDF2, YWHAE, YWHAG, YWHAQ, ZBP1, ZBTB35, ZBTB44, ZC3H12A, ZC3H12B, ZC3H12D, ZC3H15, ZC3HAV1L, ZCCHC2, ZEB2, ZFHX3, ZFP36, ZFP36L1, ZFP64, ZGPAT, ZMAT1, ZMPSTE24, ZNF207, ZNF239, ZNF267, ZNF320, ZNF385C, ZNF574, ZNF582, ZNF593, ZNF600, ZNF622, ZNF638, ZNF701, ZNF808, ZNF816, ZNF829, ZNF836, ZNF860, ZRANB2, ZW10
Column: Table_3.xlsx-Plasmablast_vs_Memory_RNA-Gene_name
Caption: naive B cells, memory B cells and plasmablasts ( Supplementary Figures 3A, B and **Supplementary Table 3**)  Click here for additional data file

Genes (97): ABCC4, ADAT1, ANK3, ANXA2, API5, ARB2A, ARHGAP11A, ASNS, ASS1, ATM, CAPN2, CARM1, CKAP4, CLK1, CNOT6L, CPEB4, CPS1, CTNND1, CTPS1, DCD, DDX19B, DEK, DNAJC13, EHD3, FABP5, FCHO1, FSAF1, GAPDH, GFPT1, GIMAP4, GTSF1, HDLBP, HMGB3, HSP90B1, HSPA5, HYOU1, IFIT5, KAT8, KIF23, LGALS1, LGALS3, LMNA, LRBA, MACF1, MANF, MAP2, MBD1, MCM2, MCM4, MCM6, MECP2, METTL5, MKRN1, MKRN3, MSN, NME1, OTUD7B, PAK4, PARD3, PCSK1N, PDIA4, PDLIM4, PHGDH, PKM, PLA2G4A, POC1A, PPIB, PTPN12, RAB22A, RBM38, RNASE6, RNPC3, RP9, RRBP1, S100A4, SAMHD1, SERBP1, SERPIND1, SERPINH1, SETD1B, SMAD5, SMARCC2, SMC4, TDRD7, TFRC, TIAL1, TLE3, TLN2, TMPO, TRMT61A, TRUB2, TSEN15, TST, TUBA1C, TUBB6, TXNDC5, ZEB1
Column: Table_3.xlsx-CD19_B_cell_subsets_protein-protein_ID
Caption: naive B cells, memory B cells and plasmablasts ( Supplementary Figures 3A, B and **Supplementary Table 3**)  Click here for additional data file

Genes (57): ABCC4, ADAT1, ANK3, ANXA2, API5, ASS1, CAPN2, CARM1, CKAP4, CPEB4, CPS1, CTNND1, CTPS1, DCD, DDX19B, EHD3, FABP5, FSAF1, GAPDH, GFPT1, GIMAP4, GTSF1, HMGB3, KIF23, LGALS1, LGALS3, LMNA, MACF1, MCM4, MCM6, METTL5, MKRN1, MKRN3, MSN, NME1, OTUD7B, PAK4, PARD3, PDLIM4, PHGDH, PKM, PLA2G4A, POC1A, PTPN12, RNASE6, S100A4, SAMHD1, SERBP1, SERPIND1, TIAL1, TLE3, TMPO, TRUB2, TSEN15, TST, TUBA1C, TUBB6
Column: Table_3.xlsx-Memory_vs_Naive_protein-protein_ID
Caption: naive B cells, memory B cells and plasmablasts ( Supplementary Figures 3A, B and **Supplementary Table 3**)  Click here for additional data file

Genes (706): AAAS, ABCE1, ACAA2, ACACA, ACLY, ACTN1, ACTN4, ACTR3, ADAD2, ADAT1, ADSL, AFF3, AGO4, AHCY, AHNAK, AKAP13, ALDH2, ALDOC, ALKBH2, ANK3, ANXA1, ANXA2, ANXA4, ANXA5, ANXA6, APEX1, APOBEC3B, APOBEC3C, APOBEC3D, APOBEC3F, APOBEC3G, APOBEC3H, ARF1, ARFGAP3, ARHGAP11A, ARHGDIA, ARHGEF28, ARL10, ARL4C, ARL4D, ARPC4, ARPP19, ASNS, ATAD2, ATIC, ATL3, ATM, ATXN1, ATXN1L, BAG3, BARD1, BLMH, BNC2, BRD2, BRPF1, BTF3L4, BZW2, C2orf15, CAD, CADM1, CALR, CANX, CAP1, CAPG, CAPN1, CAPN2, CAPZA1, CAST, CBX3, CCDC12, CCDC43, CCDC47, CCNT1, CD2BP2, CD58, CDC42, CDC42EP4, CDC6, CDKN2A, CDV3, CENPE, CEP128, CEP170, CEP250, CEPT1, CFL1, CGAS, CHD1, CHD2, CHD7, CHD9, CHLSN, CKAP4, CLIC1, CLTC, CLUH, CNN2, CNN3, CNOT12, CORO1C, CORO7, CPEB2, CPSF6, CRACR2A, CSRP1, CSTF2, CTNNBL1, CYB5R3, DARS1, DAXX, DBN1, DCP1B, DCTN1, DDX17, DDX31, DEK, DHX32, DHX8, DIAPH1, DICER1, DIP2B, DNAJA1, DNAJC1, DNAJC8, DNASE1L2, DNMBP, DNMT1, DPP3, DPYSL2, DRG2, DSC1, DTD1, DYNC1LI1, DYNLL1, DZIP3, ECPAS, EEF1A1, EEF1B2, EEF1G, EEF2, EFHD2, EHD1, EHD3, EIF1, EIF2A, EIF2B2, EIF2D, EIF2S2, EIF2S3, EIF3A, EIF3B, EIF3CL, EIF3D, EIF3E, EIF3H, EIF3L, EIF4B, EIF4E2, EIF4E3, EIF4EBP2, EIF4EBP3, EIF4G2, EIF4G3, EIF5A2, ELOA, EML4, ENDOD1, ENPP2, EPPK1, EPS15, ERCC6L2, ERI1, ERN1, ESF1, ETFBKMT, EWSR1, EXD2, EXOSC9, EZH2, EZR, FANCD2, FANCI, FARSB, FASTKD3, FASTKD4, FDPS, FEN1, FHIT, FLNA, FLNB, FN1, FNBP1L, FNDC3B, FRMPD3, FSBP, FTH1, FYCO1, G6PD, GADD45B, GANAB, GAPDH, GART, GCC2, GCLM, GEMIN4, GEMIN7, GFI1, GLE1, GNAI2, GNAI3, GNL3, GPD2, GPHN, GPI, GPN1, GPS1, GTF3C1, GTPBP3, H1-0, HBS1L, HEATR1, HEMK2, HENMT1, HERC5, HEXIM1, HIC2, HK2, HMGB2, HMGB3, HNRNPF, HNRNPLL, HSP90AA1, HSP90AB1, HSP90B1, HSPA1B, HSPA5, HSPA6, HTT, HYOU1, IARS1, IDH2, IFI16, IFIT2, IFIT3, IKBKG, IMPDH1, IMPDH2, INF2, INPP5A, INPP5D, INPP5K, INPPL1, INTS7, IQGAP1, IQGAP2, ISG20L2, JAKMIP1, JMJD1C, JMJD6, KCNN4, KCTD12, KIAA1671, KIF11, KIF13B, KIF15, KIF1B, KIF20A, KIF2A, KIF5B, KIFC1, KIN, KPNA2, KRT18, LAP3, LASP1, LCP1, LDHA, LDHB, LGALS1, LGALS3, LIG1, LIG4, LIMS1, LMAN2, LMNA, LMO7, LPP, LRBA, LRPPRC, LRRC59, LRRFIP2, LSM5, LSM6, LTA4H, LUC7L3, LYAR, MACF1, MACROH2A2, MAGOHB, MAP1A, MAP3K20, MAP4, MAP4K4, MAPK10, MAPRE1, MBLAC2, MBNL2, MCM2, MCM4, MCM5, MCRS1, MDM4, MDN1, MED15, METTL1, MGME1, MKI67, MKRN3, MORC2, MPG, MPRIP, MRM1, MRTFB, MSH2, MSI2, MSL3, MSN, MTCH2, MTERF1, MTERF4, MTRF1, MYBBP1A, MYL6, MYO18A, MYO1E, MYO6, NAA50, NACA, NAP1L1, NAP1L4, NARS2, NCAPH, NDRG1, NFXL1, NHERF1, NIP7, NKRF, NKTR, NLE1, NLN, NOSIP, NPM1, NPM3, NRAS, NRBP1, NSUN6, NUAK1, NUAK2, NUGGC, NUMA1, NXT2, OAS1, OAS2, OASL, OGDH, OTUB1, P4HB, PABPC1, PABPC1L, PACS1, PAF1, PAICS, PAIP2B, PALLD, PAPSS1, PARP1, PARP14, PARP15, PARP8, PATL2, PATZ1, PCBP4, PCNA, PDIA3, PDIA4, PDIA6, PDLIM1, PDLIM5, PEG10, PFN1, PFN2, PHB1, PHF14, PHGDH, PIEZO1, PLCG1, PLD6, PLEC, PLEKHA5, PLIN3, PLOD1, PLOD3, PML, POLR1G, POLR2J, POLR2K, POLR3G, POP4, POP5, PPA1, PPIB, PPIF, PPIH, PPM1G, PPP1CA, PPP1R12A, PPP1R18, PPP5C, PPP6R1, PRDX6, PRMT2, PSIP1, PSMA6, PSMA7, PSMC1, PSMC3, PSMD1, PSMD11, PSMD7, PTBP3, PTCD2, PTPN12, PTPRJ, PTRH1, PXN, PYGB, QTRT1, R3HDM4, RAB18, RAB1B, RAB2B, RAB30, RAB35, RAB37, RAB3GAP1, RAB5A, RAB5C, RAB6A, RAB7A, RAB9A, RABL2A, RANBP2, RAP1GAP2, RAP1GDS1, RBBP4, RBFA, RBM11, RBM18, RBM20, RBM26, RBM43, RBM8A, RBMS3, RDX, RECQL, RECQL5, RFC2, RNF214, RNF40, RO60, RPF2, RPL10, RPL10A, RPL11, RPL12, RPL13, RPL14, RPL15, RPL17, RPL18, RPL18A, RPL19, RPL21, RPL22, RPL23, RPL24, RPL27, RPL28, RPL29, RPL30, RPL31, RPL32, RPL34, RPL36, RPL36A, RPL37, RPL37A, RPL4, RPL5, RPL6, RPL7, RPL7A, RPL8, RPL9, RPLP2, RPN1, RPN2, RPS10, RPS12, RPS13, RPS14, RPS16, RPS17, RPS18, RPS2, RPS20, RPS21, RPS23, RPS24, RPS25, RPS26, RPS27A, RPS28, RPS3, RPS3A, RPS4X, RPS5, RPS6, RPS8, RPS9, RPTOR, RRAGB, RRBP1, RREB1, RRM1, RRM2, RSL1D1, S100A4, SACK1D, SACK1G, SALL2, SAMHD1, SAP30BP, SAR1A, SARDH, SARNP, SDHA, SEC23B, SEC24C, SEC61A1, SEC61B, SECISBP2, SERPINB6, SETD7, SF1, SF3B2, SH3KBP1, SHMT2, SLC16A1, SLU7, SMAD3, SMAD7, SMAP1, SMC4, SMCHD1, SNAI3, SNIP1, SNTB2, SPART, SPCS2, SPPL2B, SPTAN1, SPTBN1, SQSTM1, SRP14, SRP19, SRP54, SRPK2, SRRT, SRSF4, SRSF6, SRSF7, SSBP1, ST13, STRAP, STRBP, STT3A, STXBP1, SUGP2, SUN1, SUPT4H1, SYNE1, SYNE2, SYNJ2, TAB2, TAGLN2, TAOK3, TARBP1, TARBP2, TBC1D4, TBC1D9B, TBCD, TCF25, TENT4A, TENT5A, TENT5C, TES, TESC, TFB1M, THOC3, THOC5, TIMELESS, TIPARP, TLN1, TLN2, TLR3, TMCO1, TMEM106B, TMEM131, TMEM131L, TNRC6B, TNRC6C, TOB2, TOP2A, TP53BP1, TPI1, TPP2, TPT1, TPX2, TRAP1, TRDMT1, TRIM21, TRIM26, TRIP4, TRMT1, TRMT13, TSEN15, TSEN2, TSEN54, TTN, TUBA1B, TUBA1C, TUBA4A, TUBB, TUBB4B, TUFM, TUT1, TXLNA, TXN, UBA6, UBC, UBE2L3, UCHL5, UHMK1, UHRF1, UPF3A, UQCRC1, URB1, USB1, UTRN, VAMP7, VCL, VCP, VDAC1, WARS1, WDR1, WDR12, WDR43, WDR6, XPO6, YAF2, YARS1, YBX3, YLPM1, YWHAE, YWHAQ, YWHAZ, ZBP1, ZBTB20, ZBTB49, ZC3H12A, ZC3H12B, ZC3H12D, ZCCHC14, ZCCHC17, ZCCHC24, ZDBF2, ZEB1, ZEB2, ZFP36, ZFP36L1, ZMAT1, ZNF239, ZNF267, ZNF319, ZNF550, ZNF600, ZNF638, ZNF683, ZNF706, ZNF772, ZNF808, ZNF836, ZNFX1, ZNHIT6, ZRANB2
Column: Table_5.xlsx-CD8_T_cell_subsets_RNA-Gene_name
Caption: Teff, and 115 RBPs at the protein level ( Supplementary Figures 5A, B and **Supplementary Table 5**)  Click here for additional data file

Genes (158): AAAS, ACTN1, ACTN4, ADAT1, AGO4, AHNAK, ANXA1, ANXA2, ANXA4, ANXA5, APOBEC3C, APOBEC3D, APOBEC3G, ARHGAP11A, ARHGDIA, ARL4C, ATAD2, ATXN1, BARD1, CADM1, CAPG, CAPN1, CAPN2, CAST, CBX3, CD58, CDC42EP4, CEP128, CGAS, CHD9, CLIC1, CNN3, CORO7, DNAJA1, DPYSL2, DYNC1LI1, ECPAS, EFHD2, EHD1, EIF1, EIF3A, EIF4E3, EML4, EPS15, ERN1, EZR, FANCI, FARSB, FLNA, FLNB, FTH1, GADD45B, GTF3C1, HERC5, HIC2, HMGB2, HNRNPLL, HSPA5, IDH2, IFI16, IMPDH1, IQGAP1, IQGAP2, JAKMIP1, KIAA1671, KIF11, KIFC1, KPNA2, LCP1, LGALS1, LGALS3, LIMS1, LMNA, LMO7, LPP, LRRC59, LYAR, MACF1, MAP4, MED15, MKI67, MPRIP, MTRF1, MYO18A, MYO1E, MYO6, NAA50, NCAPH, OAS2, OASL, OGDH, P4HB, PAPSS1, PARP14, PATL2, PCBP4, PDIA6, PDLIM1, PDLIM5, PIEZO1, PLOD3, PPP1R12A, PRMT2, PTPRJ, PYGB, RAB37, RAP1GAP2, RBFA, RDX, RECQL, RNF214, RPL22, S100A4, SALL2, SEC24C, SETD7, SH3KBP1, SMAD3, SMAD7, SMAP1, SMC4, SNTB2, SPART, SPPL2B, SPTAN1, SRSF7, ST13, STT3A, SYNE2, TAGLN2, TBCD, TENT5A, TENT5C, TIPARP, TRAP1, TTN, TUBA1C, TUBB4B, TXN, UBA6, UBC, UTRN, VCL, VCP, XPO6, YARS1, YLPM1, YWHAQ, ZBP1, ZC3H12A, ZC3H12B, ZCCHC14, ZEB2, ZFP36, ZNF267, ZNF683, ZNF836, ZNFX1
Column: Table_5.xlsx-CD8_Tcm_vs_Tnaive_RNA-Gene_name
Caption: Teff, and 115 RBPs at the protein level ( Supplementary Figures 5A, B and **Supplementary Table 5**)  Click here for additional data file

Genes (543): AAAS, ACAA2, ACACA, ACLY, ACTN1, ACTN4, ACTR3, ADAD2, ADAT1, ADSL, AFF3, AGO4, AHNAK, AKAP13, ALDH2, ALDOC, ALKBH2, ANXA1, ANXA2, ANXA4, ANXA5, ANXA6, APEX1, APOBEC3B, APOBEC3C, APOBEC3D, APOBEC3F, APOBEC3G, APOBEC3H, ARF1, ARFGAP3, ARHGAP11A, ARHGDIA, ARHGEF28, ARL10, ARL4C, ARL4D, ARPC4, ATAD2, ATM, ATXN1, ATXN1L, BAG3, BARD1, BNC2, BRD2, BRPF1, BTF3L4, BZW2, C2orf15, CAD, CADM1, CALR, CANX, CAP1, CAPG, CAPN1, CAPN2, CAPZA1, CAST, CCDC43, CCNT1, CD2BP2, CD58, CDC42EP4, CDC6, CDKN2A, CDV3, CENPE, CEP128, CEP170, CEPT1, CGAS, CHD2, CHD7, CKAP4, CLIC1, CLTC, CNN3, CORO1C, CPEB2, CPSF6, CRACR2A, CSRP1, CSTF2, CTNNBL1, CYB5R3, DAXX, DBN1, DCP1B, DDX17, DDX31, DEK, DHX32, DIAPH1, DIP2B, DNAJA1, DNAJC1, DNASE1L2, DNMT1, DPP3, DPYSL2, DRG2, DSC1, DTD1, DYNC1LI1, ECPAS, EEF1B2, EEF1G, EEF2, EFHD2, EHD1, EIF1, EIF2A, EIF2B2, EIF2D, EIF2S3, EIF3A, EIF3CL, EIF3E, EIF3L, EIF4B, EIF4E2, EIF4E3, EIF4EBP2, EIF4EBP3, EIF4G2, EIF5A2, ELOA, EML4, ENPP2, EPPK1, EPS15, ERCC6L2, ERN1, ESF1, ETFBKMT, EWSR1, EXD2, EXOSC9, EZH2, EZR, FANCD2, FANCI, FASTKD4, FDPS, FEN1, FHIT, FLNA, FLNB, FN1, FRMPD3, FSBP, FYCO1, G6PD, GADD45B, GANAB, GAPDH, GCLM, GEMIN4, GFI1, GLE1, GNAI2, GNAI3, GNL3, GPHN, GPI, GPN1, GPS1, GTF3C1, GTPBP3, H1-0, HEMK2, HK2, HMGB2, HMGB3, HNRNPF, HNRNPLL, HSP90B1, HSPA1B, HSPA5, HSPA6, HTT, HYOU1, IDH2, IFI16, IFIT2, IFIT3, IKBKG, IMPDH1, IMPDH2, INPP5A, INPP5D, INPP5K, INPPL1, INTS7, IQGAP1, IQGAP2, ISG20L2, JAKMIP1, JMJD6, KCTD12, KIAA1671, KIF11, KIF15, KIF20A, KIF5B, KIFC1, KIN, KPNA2, KRT18, LAP3, LASP1, LCP1, LDHA, LDHB, LGALS1, LGALS3, LIMS1, LMNA, LMO7, LRBA, LRRC59, LRRFIP2, LSM5, LSM6, LUC7L3, LYAR, MACF1, MAGOHB, MAP3K20, MAP4, MAP4K4, MAPK10, MBLAC2, MBNL2, MCM2, MCM4, MCM5, MCRS1, MDM4, MED15, METTL1, MGME1, MKI67, MKRN3, MORC2, MRM1, MRTFB, MSI2, MSL3, MSN, MTCH2, MTERF4, MTRF1, MYBBP1A, MYL6, MYO18A, MYO6, NAA50, NACA, NAP1L1, NAP1L4, NCAPH, NDRG1, NHERF1, NIP7, NLN, NOSIP, NPM1, NPM3, NRAS, NRBP1, NUAK1, NUAK2, NUMA1, NXT2, OAS1, OAS2, OASL, OGDH, OTUB1, P4HB, PABPC1, PABPC1L, PACS1, PAICS, PAIP2B, PALLD, PAPSS1, PARP1, PARP14, PARP15, PARP8, PATL2, PATZ1, PCBP4, PCNA, PDIA3, PDIA4, PDIA6, PDLIM1, PDLIM5, PEG10, PFN1, PFN2, PHGDH, PIEZO1, PLEKHA5, PLIN3, PLOD1, PLOD3, POLR3G, POP5, PPIF, PPM1G, PPP1CA, PPP1R12A, PPP1R18, PPP5C, PPP6R1, PRDX6, PRMT2, PSIP1, PSMC1, PSMC3, PSMD1, PSMD11, PTPRJ, PXN, PYGB, QTRT1, RAB1B, RAB30, RAB35, RAB37, RAB3GAP1, RAB5A, RAB5C, RAB6A, RAB7A, RAB9A, RABL2A, RAP1GAP2, RAP1GDS1, RBBP4, RBFA, RBM11, RBM26, RBM43, RBM8A, RDX, RECQL, RECQL5, RNF214, RNF40, RO60, RPF2, RPL10, RPL10A, RPL11, RPL12, RPL13, RPL14, RPL15, RPL17, RPL18, RPL18A, RPL19, RPL21, RPL22, RPL23, RPL24, RPL27, RPL28, RPL29, RPL30, RPL31, RPL32, RPL34, RPL36, RPL36A, RPL37, RPL37A, RPL4, RPL5, RPL6, RPL7, RPL7A, RPL8, RPL9, RPLP2, RPN1, RPN2, RPS10, RPS12, RPS13, RPS14, RPS16, RPS17, RPS18, RPS2, RPS20, RPS21, RPS23, RPS24, RPS25, RPS26, RPS27A, RPS28, RPS3, RPS3A, RPS4X, RPS5, RPS6, RPS8, RPS9, RPTOR, RRBP1, RRM2, RSL1D1, S100A4, SACK1D, SACK1G, SALL2, SAP30BP, SDHA, SEC23B, SEC24C, SEC61A1, SECISBP2, SETD7, SF1, SH3KBP1, SHMT2, SLC16A1, SLU7, SMAD3, SMAD7, SMAP1, SMC4, SNAI3, SNTB2, SPART, SPCS2, SPPL2B, SPTBN1, SRP54, SRRT, SRSF4, SRSF7, SSBP1, ST13, STRAP, STT3A, STXBP1, SUN1, SYNE1, SYNE2, TAGLN2, TARBP2, TBC1D4, TBCD, TCF25, TENT5C, TESC, TFB1M, THOC5, TIMELESS, TIPARP, TLN1, TLN2, TLR3, TMCO1, TMEM106B, TMEM131L, TNRC6B, TOB2, TOP2A, TP53BP1, TPT1, TPX2, TRIM21, TRIM26, TRIP4, TRMT1, TRMT13, TSEN15, TSEN2, TSEN54, TTN, TUBA1B, TUBA1C, TUBA4A, TUBB, TUBB4B, TUT1, TXLNA, TXN, UBC, UBE2L3, UHRF1, UQCRC1, USB1, VAMP7, VCL, VCP, VDAC1, WARS1, WDR1, WDR12, WDR6, XPO6, YAF2, YARS1, YBX3, YLPM1, YWHAE, YWHAQ, YWHAZ, ZBP1, ZBTB20, ZBTB49, ZC3H12A, ZC3H12B, ZCCHC14, ZCCHC17, ZEB2, ZFP36, ZMAT1, ZNF239, ZNF267, ZNF319, ZNF550, ZNF600, ZNF638, ZNF683, ZNF706, ZNF772, ZNF808, ZNF836, ZNFX1, ZNHIT6
Column: Table_5.xlsx-CD8_Tem_vs_Tnaive_RNA-Gene_name
Caption: Teff, and 115 RBPs at the protein level ( Supplementary Figures 5A, B and **Supplementary Table 5**)  Click here for additional data file

Paper: PMC8635512 (part 4 of 5)
